Gene lists read by software from the paper's tables and supplementary files (Rummagene). Names were converted to human gene symbols, whatever the organism studied; row order is not kept.

Genes (15): ABCC6, ANKRD44, CLDN11, GEN1, GPRASP1, HLX, ICAM2, KIF11, KLHL13, LY6K, MAMLD1, RAB27B, RGS2, SPINK13, TOP2A
Column: 12969_2017_Article_217.nxml--Symbol
Caption: log2 expression >4 for all hybridizations in PR or Ext-to-be, 2856 probesets had ≥ |**1**  Differentially Expressed Genes Between Persistent and Extended-to-be Oligoarticular JIA at 15% False Discovery RateZNF204PRGS2KLHL13GPRASP1SPINK13MAMLD1ANKRD44ICAM2ABCC6HLXKIF11RAB27BTOP2ACLDN11LY6KGEN1

Paper: PMC5759884
